Gene lists read by software from the paper's tables and supplementary files (Rummagene). Names were converted to human gene symbols, whatever the organism studied; row order is not kept.

Genes (115): ACP1 ADAP1 AMZ2 ANTXR2 ASAH1 ATP8B1 BABAM2 C10orf71 CAND2 CARHSP1 CD93 CHPF CILP CLYBL COPRS COQ3 COX15 CPPED1 CRELD1 CUX1 DBN1 DBT DKK3 DMKN DNAAF3 DNPEP DPCD EARS2 ECHDC3 ECHS1 EXOSC5 FAM193B FARSB FBLN2 FMNL1 FREM1 GCSH GSTZ1 HCLS1 HDHD3 HEYL HOMER3 HSD17B11 ID3 IER3 IFIH1 IFITM1 ITIH5 KBTBD12 KIF17 KPNA1 LHPP LYPLAL1 MAGEF1 MCAT MCCC1 MECR METTL22 MIIP MIPEP MISO1 MLIP MLLT6 MPV17L2 MRPL35 MRPL52 MYOM3 MYOT NAXE NDUFS4 NFKBIL1 NUCB2 PCM1 PDPN PIGP PLA2G4C PLEKHO1 PNN POLR2E PPP1R3A PRMT2IP PRRC2C PTGR1 RAB11FIP1 SAMM50 SCRN2 SEMA3F SERPINB6 SGCG SH3BGR SLC15A3 SLC16A1 SLC30A9 SLC35G2 SMYD2 SORD SRGN SRP9 STK17A STX8 SUCLA2 SUN1 TCF15 TMED5 TMEM176A TMEM182 TRNP1 TSSC4 UBA3 UGP2 USE1 VBP1 WFS1 XIRP1 ZMYND12
Column: 12920_2018_439_MOESM1_ESM.xlsx-AdditionalTable6-GENE_HGNC
Caption: We got nine data sets from the HapMap project (Additional file **1**)  Table S1. Exome sequence data sets from the HapMap. Legend: Exome sequencing of (CEU) Utah residents with ancestry from Northern and Western Europe and of (CHB) Han Chinese in Beijing, China - CEPH – HapMap. Table S2. Coverage: Reads mapped per drDCM subject. Legend: Percentage and number of reads mapped before and after filtering for each subject in the drDCM case control study. Table S3. Alignment Summary (Italian). Legend: Mean coverage: the total number of targeted bases divided by the targeted region size. Target coverage at 1X: Percentage targets with coverage greater. Table S4. Alignment summary (Chinese). Legend: Mean coverage: the total number of targeted bases divided by the targeted region size. Target coverage at 1X: Percentage targets with coverage greater. Table S5. Alignment summary: HapMap project data set. Legend: Mean coverage: the total number of targeted bases divided by the targeted region size. Target coverage at 1X: Percentage targets with coverage greater than 1X. Target coverage at 10X: Percentage targets with coverage greater than 10X. Target coverage at 20X: Percentage targets with coverage greater than 20X. Target coverage at 50X: Percentage targets with coverage greater than 50X. Table S6. drDCM 131 variants in differentially expressed genes. Table S7. drDCM Pathways. Table S8. Variants found in a pathway. Table S9. RNA-Seq drDCM genotypes: ECHS1, DBT, and MCCC1. Legend: Ref: reference allele, Alt: alternative allele, DCM: dilated cardiomyopathy, CTR: control. ECHS1: enoyl-CoA hydratase, short chain, 1, mitochondrial, DBT: Dihydrolipoamide branched chain transacylase E2, and MCCC1: methyl crotonoyl-CoA carboxylase 1. Table S10. Variants in DCM pedigrees from Italy and China. Legend: Genotypes for DCM cases for the ECHS1, DBT, and MCCC1 genes. ECHS1: enoyl-CoA hydratase, short chain, 1, mitochondrial, DBT: Dihydrolipoamide branched chain transacylase E2, and MCCC1: methyl crotonoyl-CoA carboxylase 1. Table S11. Variant scanning in HapMap data set. Legend: Control genotypes for the ECHS1, DBT, and MCCC1 genes. ECHS1: enoyl-CoA hydratase, short chain, 1, mitochondrial, DBT: Dihydrolipoamide branched chain transacylase E2, and MCCC1: methyl crotonoyl-CoA carboxylase 1. Table S12. Population Genetics for the ECHS1:rs10466126 Putative Mutation. Legend: Population Code: “CHB: Han Chinese in Beijing, China, JPT:Japanese in Tokyo, Japan, CHS: Southern Han Chinese, CDX: Chinese Dai in Xishuangbanna, China, KHV: Kinh in Ho Chi Minh City, Vietnam, CEU: Utah Residents (CEPH) with Northern and Western European Ancestry, TSI: Toscani in Italia, FIN: Finnish in Finland, GBR: British in England and Scotland, IBS: Iberian Population in Spain, YRI: Yoruba in Ibadan, Nigeria, LWK: Luhya in Webuye, Kenya, GWD: Gambian in Western Divisions in the Gambia, MSL: Mende in Sierra Leone, ESN: Esan in Nigeria, ASW: Americans of African Ancestry in SW USA, ACB: African Caribbea [...]

Genes (14): ASAH1 CILP COX15 DBN1 ECHS1 ID3 IFIH1 MCCC1 NDUFS4 POLR2E PPP1R3A SEMA3F SUCLA2 UGP2
Column: 12920_2018_439_MOESM1_ESM.xlsx-AdditionalTable8-GENE_HGNC

Genes (14): ABAT ACADSB ACAT1 ALDH6A1 AUH BCAT2 BCKDHA BCKDHB DBT DLD ECHS1 EHHADH HADHA HSD17B10
Column: 12920_2018_Article_439.nxml--Unnamed_0
Caption: Interestingly, in the fatty acid β-oxidation pathway (Table **5**)  Genes in the fatty acid β-oxidation pathwayACAA2ACSL5AUHECHS1ECI1ECI2EHHADHHADHAHSD17B8HSD17B10IVDSLC27A3SLC27A6

Genes (13): ACAA2 ACSL5 AUH ECHS1 ECI1 ECI2 EHHADH HADHA HSD17B10 HSD17B8 IVD SLC27A3 SLC27A6
Column: 12920_2018_Article_439.nxml--Symbol
Caption: Interestingly, in the fatty acid β-oxidation pathway (Table **5**)  Genes in the fatty acid β-oxidation pathwayACAA2ACSL5AUHECHS1ECI1ECI2EHHADHHADHAHSD17B8HSD17B10IVDSLC27A3SLC27A6

Paper: PMC6292014
